Paper: PMC12903365 (part 2 of 3)
Source: Rummagene, which extracts columns of genes from supplementary tables. Genes are given as human symbols even where the study used another organism, and not in the table's order.

Column: mmc5.xlsx-Fibro_motifs-TF
Genes (346): PAX3, ELK3, MAFK, SNAI3, LHX9, ETS1, THRB, ETV6, NR3C2, NFATC3, LHX6, NR1D1, BACH1, EMX1, ELF2, HOXB4, SOX18, GATA2, ZBTB14, HOXA4, ERF, BATF3, ZKSCAN5, NFATC2, ZBTB33, EOMES, ATF6, PPARD, E2F3, FOXO6, SMAD5, LBX2, TEAD1, NFKB1, ALX3, FOXE1, GATA5, FOXK2, MAZ, TBX15, MYOG, HOXC4, FOXK1, GATA3, FOXB1, FOSL1, RAX, NFIX, HNF1B, TWIST1, ZNF75D, SOX15, REST, RFX7, DRGX, KLF17, MAFA, KLF14, ZNF135, SPIB, SRF, ZNF341, NHLH2, LMX1A, DLX6, LBX1, ELK4, RFX2, BARX1, E2F6, HOXA6, HOXA1, EVX1, NFIB, RORB, FOXP1, ETS2, ESR1, PBX3, HOXA13, TP53, JUNB, EVX2, VSX1, TCFL5, MEIS3, MAFG, TCF7, FOXA3, CREM, ETV3, FOXL1, EN1, HOXB5, FOXD1, GBX1, NRF1, TFAP4, NKX6-1, NFATC4, FOXC2, MEF2D, SP9, SP4, PKNOX1, ISL2, ESX1, TEF, VSX2, MIXL1, ATF3, CEBPE, HOXC10, DBP, SPI1, FOXN3, GSX1, PRDM1, IKZF1, MYB, NFIC, REL, DLX5, HSF2, LEF1, ATF7, DUX4, ETV4, LHX1, MEIS1, POU1F1, EGR3, CEBPD, HOXC8, RXRB, ETV2, MEOX1, CREB3L1, HOXB6, TP63, FOXA1, CREB3, ONECUT2, ELK1, ONECUT1, SNAI1, NFE2L1, MEOX2, PAX4, ELF5, POU3F2, XBP1, PHOX2A, HLF, E2F7, NR4A2, FOXP3, RFX5, SOX4, TLX2, PLAGL2, NR3C1, NFIL3, ZNF460, BARX2, MNX1, FLI1, FOXP2, BCL6B, CEBPG, NFKB2, FOXG1, ATF4, TEAD2, POU3F1, SOX10, MSX2, TBX4, ZNF24, EMX2, POU2F1, ZNF274, POU6F2, NR2C2, HNF1A, CREB1, GATA4, GMEB2, NR1D2, NFE2, ZNF449, KLF2, PPARG, YY2, FEV, NFIA, SOX14, PAX7, ETV1, MYF5, CEBPB, ESR2, RFX3, ATF2, HOXC11, ZNF384, HOXA5, RFX1, ESRRA, BATF, HOXB2, RUNX2, STAT3, FOSL2, CTCF, VAX2, NR2F1, SPDEF, ASCL1, ELF1, NR4A1, SRY, MAFF, EGR4, ZBTB18, CLOCK, RREB1, ZNF16, ZBTB7A, TEAD3, NR1H4, EHF, POU3F3, FOXO3, JUND, ISX, FERD3L, HSF1, SMAD3, ELF4, RELB, EN2, MZF1, NRL, FOXC1, MSX1, LMX1B, DMRTA2, ERG, RXRG, ARGFX, BACH2, KLF6, ZFP42, HOXD3, STAT1, SHOX, ATOH7, TCF7L1, OSR1, HOXD4, SP1, HSF4, RFX4, GLI2, RUNX3, BSX, VAX1, MGA, GLI3, ZBTB26, RARA, YY1, PRRX2, TEAD4, PAX5, VDR, TBX1, POU4F3, NKX2-2, PITX2, CEBPA, HOXB3, NHLH1, GABPA, NEUROD1, NKX6-3, HOXB13, FOXO4, NR1I3, RORA, POU4F2, PDX1, TCF7L2, EGR1, FOXF2, ZBTB12, FOXA2, NKX6-2, EGR2, RAX2, ZNF136, LHX5, PRRX1, E2F8, NR5A1, PBX2, SNAI2, RELA, MEF2B, FOS, SPIC, JUN, E2F2, HAND2, JDP2, PROP1, NR2F2, ELF3, MYOD1, KLF11, MAF, NR2C1, HOXB7, FOXI1, HESX1, GSX2, VENTX, GBX2, MSC, ETV5, NR6A1, UNCX, MEF2A, FOXD2, POU6F1, MYF6, GATA6, NR1I2, SP3, HOXA2, LHX2, POU3F4, ESRRB, KLF15, NOTO

Column: mmc6.xlsx-senChol_signature-gene
Genes (227): TES, KRT7, MT-ND2, NCOA7, RPS18, CXCL1, SLC35F3, FGF13, NFKBIA, GBP1, WEE1, MT-CYB, MT-ND1, GHR, MEF2A, CSGALNACT1, BMAL2, TNFRSF12A, TF, RPS15, COBL, MAMLD1, ITIH2, MYH9, NCAM1, BDH1, APOA1, CPB2, MT-ND4, PSD3, SLC20A2, FGG, RPL23, CLDN1, C1R, CYP2C9, VMP1, HIVEP1, SLC12A2, ACTN4, CLU, ALDOB, FGL1, PDLIM1, TPM1, PCSK6, MT-CO3, HSP90AB1, ABTB2, PLG, TJP1, MT-CO2, FOXO1, RFTN1, SAMD4A, RARB, RPS8, CFTR, HDAC9, VCL, RPL8, DUSP10, AKAP7, RRAS2, NEDD4, BACE2, MCU, RPS4X, RPL24, ROBO1, BACH2, ADH1B, TNFAIP8, SDK1, RPL3, RPS23, RPL7A, TPT1, KLHL5, ASGR1, INHBA, TIAM2, PLSCR1, THBS1, ALB, NUAK2, DENND4A, NPC1, RPS25, SLCO1B1, TP53BP2, NAV2, TTR, COX7C, CRY1, UQCRB, KNG1, MYO1B, FNDC3B, RASEF, RPL22, TGFB2, APOE, EEF1A1, IL18, EPB41L2, COL4A2, ITGB8, ITPKC, RPS19, KLF6, FGD6, ITIH4, DUSP16, EHD4, TSHZ2, SLC38A4, ARNT2, ATF7IP2, RELB, MACC1, FMNL2, TRIO, RCAN1, MYO3A, TPM4, LAMA3, RPS3A, ATF3, GPC6, CORO1C, RPL37A, CDH6, CREB5, MT-ND3, FSTL3, MYO1E, APOC1, RBP4, FOSB, APOA2, PRAG1, DTNA, GC, SCTR, TMSB10, TNFAIP2, SGMS2, EEIG2, SLC28A1, MAP4, CXCL8, SLC7A1, PEBP1, FGA, ANKRD33B, MET, RAB8B, ENAH, TSC22D2, TNFRSF19, ANXA2, NXN, RAB11FIP1, RUNX1, TRAF3, RPS17, SULF2, ANKRD36C, PLA2G4C, SERPINA1, ACSM2A, RPL13A, CYP2C8, RPLP0, BIRC3, CP, GPR176, APOB, RPLP1, KRT18, MT-CO1, C3, RPS6, CFH, SOX4, APOC3, ITGB1, CXCL6, SOD2, MICAL3, RPL9, RPL30, RPL18A, RPL21, KLHL29, RPL14, ACSM2B, RPL34, RPL41, IGFBP1, RPL13, PFKP, LAMC2, RPL17, FLNB, NCEH1, PALLD, AMBP, FILIP1L, FGB, NFKB1, SMAD3, COL4A1, RPL7, LMCD1, RPS27A, SLC22A25, VTN, SLCO3A1, PIWIL4, FN1, SERPINA3, PDLIM5, FAM107B, HPN, PTMA

Column: mmc6.xlsx-senLSEC_signature-gene
Genes (103): VCL, MCAM, HYAL2, ARHGAP26, INSR, COL4A2, IRAK3, PALD1, PDE4B, SAMD4A, STX12, MSN, BAZ1A, B4GALT1, NRG3, RASSF2, AFF4, SIK2, RBM3, ACTA2, CHSY1, ATP1B3, TEAD4, NFKB1, IGFBP7, MECOM, YES1, ITPRIP, CNOT6L, FARP2, TNFRSF10D, PITPNB, DDB2, AKAP12, SMCHD1, COL4A1, EVA1C, PHF20, ST3GAL4, FLT1, PLEKHG1, SH2B3, ACER3, PRKCE, NEDD9, FOSL2, ZMAT3, WWTR1, TACC1, ELL2, SNRK, MDM2, RASIP1, MRO, SLC23A2, ME2, SLC2A3, FGFR1, NAMPT, CDK11B, SLCO4A1, MYH9, RELL1, DLL1, CEMIP2, PEAK1, PHC2, WARS1, B4GALT5, ESYT2, PDLIM3, RAPGEF5, NID1, GRK5, NR4A1, HPCAL1, PTCHD4, ADAMTS4, P2RY8, TSPAN9, NECTIN2, PIK3R3, ASCC3, IVNS1ABP, FGF12, ABCG1, ABLIM3, HIVEP2, LITAF, RAP1B, ZNF710, ADAMTS9, DDX21, SH3RF3, CREM, STAT3, TPM4, PDLIM1, APP, PLXNA2, ICAM1, CALU, SRGN

Column: mmc6.xlsx-senChol_all_DEGs-gene
Genes (537): MT-ND3, MYO7B, FYN, PLG, NRCAM, APOC1, RFTN1, DOK5, FSTL3, ALDOB, DZIP1L, FRMD4A, TSC22D2, PZP, RPL30, CHRNA7, ST18, AFM, RPS4X, TP53BP2, TPM1, NR3C2, SMIM31, GNB1, F2, TF, PRSS23, ANXA2, FILIP1L, MRTFA, SH3RF2, MACC1, OXR1, CFTR, SERPINA1, BHMT, APOA2, PPARD, PIK3C2G, C4BPA, CYRIB, DOCK8, CTBP2, TRPM3, LHFPL2, ATF7IP2, USP31, ACSM2A, SLCO1B1, CAPZB, GPR176, AFDN, SMAD3, INPP4B, PIWIL4, LRRFIP2, AZIN1, MOB3B, MUC1, RPL37A, CD47, FOXO1, KHDRBS2, GHR, UGT2B7, MAP4, FGB, ADGRF1, NAALADL2, NPC1, GPAM, HSD17B2, PSD3, RPS17, SLC3A1, SLC22A25, GAS2L3, ANGPTL1, IFNGR2, RCAN1, BACE2, RAB8B, NFKB2, RPL21, MELTF, C3, TNFAIP8, IL18, FAM107B, UGT2B15, PTH2R, CNN3, FGL1, KCNJ3, PLXDC2, NXN, RELB, ACTR3, FMO5, HNF1B, APOB, RUNX1, PRSS3, AKAP7, ETV1, CSPP1, EPB41L4A, FARP1, ADRA1A, TNFAIP3, RGS4, PALLD, ZBTB16, CA3, APOE, TNFRSF12A, BIRC3, ZDHHC14, PTGR1, NHSL3, HHLA2, WNK2, CRY1, FLNB, AMBP, IFNAR2, TPM4, TSHZ2, CXCL6, EHBP1, TFF3, SEMA6D, ANKRD29, RPS23, AKR1C8, MBNL1, INHBA, ANXA4, COX7C, RPS27A, KLHL5, RPL13, FOSB, C1S, SHTN1, ASRGL1, KCMF1, FGFR2, MET, TNFRSF19, AGR2, MYO6, ANKRD33B, SLC27A2, SCD5, CLIC5, EEIG2, TJP1, KCTD8, KLHL29, ANKRD36C, MYO3A, CHRNA4, ENAH, PARP12, HSD17B6, CXCL1, IL32, TES, SDK1, DDX5, CYP2C8, STK39, MGAM2, TFR2, ITGB8, TMSB10, LIPH, PDZK1, IRAK2, ORM1, RPL41, PIGR, FLNA, MT-CYB, MT-ND1, RPS6, FAM3D, SLC14A1, RPL24, FGG, ANPEP, C1R, TXNIP, MAP2K1, EEF1A1, EPB41L2, CXCL8, SLC38A11, NFKBIA, PDGFD, CORO1C, LRCH1, MYL12A, PLPP4, B4GALNT3, KCNK5, PFKP, PLCL2, SERPINA5, SULT2A1, A2M, NTN1, VEPH1, APOC3, PRSS12, GPC6, PIP5K1B, RPL18A, BCAS1, SLC38A4, DSCAML1, SLC28A1, MYO1E, RPL23, SPAG16, LGALS2, DUSP16, LAMA3, NCAM1, DENND5A, RARB, MT-CO1, CFHR2, CRACD, LAMC2, DACH1, ENOX1, SERINC5, RAB11FIP1, RALYL, ZNF43, LRRC49, SLC17A4, DTNA, CLDN1, NEDD4, WEE1, F12, VCL, TRAF3, ITGB1, RAB3IP, MT-CO3, TNFAIP2, MYADM, ONECUT1, EHHADH, SPATA6, MT-ND2, HNF4G, UGT8, LAMC1, PPP2R2B, NMT2, FSD1L, ITPKC, TIAM2, PCSK6, MMD, SLC35F3, ADH1B, DENND4A, PDLIM1, NCOA7, PRAG1, C2orf72, SPTBN1, ADCY5, CFHR1, ACTN4, ACOT12, HIVEP1, MCU, STEAP2, DSCAM, RPL14, CFH, HNMT, LPA, KCNJ15, PTPN11, CP, HOMER2, FAM9B, NOSTRIN, ZBTB7C, GBP1, DAPK2, PECR, BACH2, PLEKHA5, ACE2, RARRES2, RRAS2, SBNO2, MEAF6, SGMS2, FGF13, COL4A1, UNC13C, PDE3B, THBS1, PRKG1, DPYS, HSPB8, HSD17B11, SOD2, IL20RA, ITIH2, COBLL1, CYP2C9, IGFBP1, TNC, QKI, RPL22, SLC12A2, PGCKA1, MICAL3, CUX2, ITGAM, FNDC3B, RBP4, GALNT5, TMEM51, HDAC9, RPRD2, PTMA, CD9, STOX2, BMAL2, ERRFI1, COBL, VIM, SLC44A4, ITIH4, FREM2, KIRREL1, FGA, PLD1, JAG1, FMO3, CDH6, CORO2A, VTN, APOC2, MMP28, RASEF, LMO7, ANKRD1, PROM1, RPS19, ACSM2B, RPL17, MTHFD1L, FMNL2, POU6F2, ZFAND3, BBOX1, ATP10B, TMC5, SLCO5A1, BDH1, KNG1, TAT, AUTS2, SPINK1, PAPLN, KIAA1217, RPS25, GAMT, TGFB2, PXDN, CPD, LMCD1, MEIS2, ACSM5, PCSK5, TFF2, DLGAP4, MEF2A, RPS3A, CCL28, BKGD, SIDT1, TACC1, MYOM1, SLC2A2, MTTP, MYO1B, SH3D19, STK40, TRIO, RAP1GAP2, PLSCR1, RPL7A, KRT18, FYB2, AOX1, KRT23, VSTM2L, EHD4, PLA2G4C, WDR72, RPL34, TTR, NCEH1, IL34, MUC5B, ENTREP1, PIEZO1, AKR1C3, RHBDF2, NAV2, UPK1B, SLC20A2, SV2B, NFKB1, A1CF, SLCO1B3, NUAK2, MAML3, KCNMA1, SCGB3A1, CCSER1, PALM2AKAP2, CASR, UNC80, ONECUT2, PDE8A, ABI3BP, MUC3A, MT1G, GABRB3, DEPDC1B, SACS, EVA1A, RGN, RPL9, CHST4, PLEKHA6, ROBO1, TCF7L1, PEBP1, RPLP0, ARHGAP44, CSGALNACT1, KLF6, FGD6, LRAT, FN1, RPL13A, SCTR, KRT7, CPB2, HPN, RAB32, AGR3, ABCB4, CLU, PDE3A, CREB5, CAPN8, SLC7A1, PAH, UPB1, LYPD6B, PDLIM5, LYZ, DCDC2, RNF19A, DPYD, ERN2, SLCO3A1, ATF3, SOX4, CEACAM6, MOGAT1, RPL3, DUSP10, RPL7, TPT1, C8B, ADAM28, SERPINA3, ASGR1, AKAP9, FNBP1L, ABLIM3, GC, SRGAP2C, MYH9, RASSF9, SULF2, SLC9A7, ARNT2, MCAM, LGR4, RPS8, COL4A2, UQCRB, MT-CO2, FGD4, CCL2, MT-ND4, RPLP1, CDO1, HAO1, KCNJ16, GDA, RPS15, CYP4A11, FRAS1, DOT1L, SAMD4A, VMP1, MAMLD1, APOA1, ABTB2, RPL8, TRAF1, RPS18, PDE7A, ALB, GRIN2A, PICALM, HSP90AB1

Column: mmc6.xlsx-senLSEC_all_DEGs-gene
Genes (307): PALD1, SH3RF3, PITPNB, FCHO1, SLC4A7, SLC20A1, MDM2, PDLIM1, SLC7A1, B4GALT1, TBC1D9, NAMPT, ZBTB16, SH2B3, NXPE3, ADAMTS1, TNFRSF10D, ACER3, ST6GALNAC3, ELOVL5, NUAK1, SNED1, CD36, SESN3, FAXDC2, RNF144B, DNAJC5, RASIP1, FOXP2, RELL1, INSR, SMAD6, TFPI, MT-CO1, NOCT, NECTIN2, NACC2, GNB1, ST6GAL1, GPM6A, ATOSA, CTTNBP2, IVNS1ABP, MECOM, TGFBR2, SAMD4A, FAM110B, WWP1, SH3PXD2A, LITAF, MCL1, ATP11A, APP, IQCJ-SCHIP1, FARP2, TCF4, B4GALT5, LIMK2, KLF2, PIK3R3, GRK5, CNTNAP3B, JUNB, EGFL7, LDLR, SLC16A10, SQSTM1, CD200R1, RUNX1T1, TSHZ2, SLC40A1, SELENOP, CRK, PER1, YBX3, PLXNA2, WARS1, ABCA9, SLC2A3, PRAG1, ABCG1, NKAIN2, ABLIM1, PLXDC2, RAI14, ZMAT3, PTPRG, NEDD9, TIMP3, MS4A6A, PTPRT, STOM, FOXP1, SMCHD1, PLEKHG1, EIF4A1, SEMA3F, ITGB3, ADAMTS4, BACE2, SH3D19, EVA1C, MT-CYB, TANC1, SCYL2, DUSP5, SORBS1, ABLIM3, JAM3, FILIP1, LIFR, SLC26A5, ENPP2, CREM, SMURF2, ESYT2, RAPGEF5, WWTR1, DLL1, ICAM1, ZNF710, ARPC2, RGS7BP, RBM3, ADAMTS5, STX12, PHF20, NTN4, ANGPT2, CALCRL, SLC23A2, ACTA2, PLPP3, KLF4, PCDH7, YES1, F2RL3, NRG3, PDK4, BIRC3, BHLHE40, MT-ND1, CAPZB, ADAMTS9, TPM4, STAT3, KLF6, CHSY1, COL4A2, RASSF2, PDE4B, HYAL2, FOSB, VASP, CDK17, ACTR1A, TACC1, FOSL1, EMP1, ACSM1, KDM6B, HES1, MAP2K6, PDE8A, HPCAL1, NRP1, ENG, ACSM3, ZSWIM6, KRAS, MT-ND2, VCL, ETF1, MEIS1, PPP2R1B, COL4A1, AKAP12, SEMA6A, GRB10, ST8SIA6, KDR, INPP1, IRAG2, SLCO4A1, SRGN, DNASE1L3, UBR1, PTPN12, PEAK1, APOLD1, TUBB6, ITPR1, AGFG2, ARHGAP26, MCAM, MYH9, TGFBR3, VCAM1, ST3GAL4, PDLIM3, LATS2, NFKB1, CCNL1, TBC1D4, ANKRD17, PDE7B, DIXDC1, ASCC3, CNOT6L, CLEC1B, DDX21, ARL15, BAZ1A, PRKCB, KIAA0232, PICALM, FMNL3, TEAD4, GAB1, P2RY8, PALM, ARHGAP23, BCL2L1, DAAM1, MRO, FLRT2, MAF, IL6ST, STAB1, ITPRIP, SHISA5, KLHL4, MRTFA, ME2, ACTR3, TSPAN9, RFTN2, INTS6, CRHBP, SIK2, BMPER, SSH1, FAM117B, CEMIP2, DAB2, CDK11B, CALU, IRAK3, AFF4, EDA2R, MCC, PHLDB1, KLF7, SBNO2, MS4A4E, PACS1, IGFBP7, ARF4, GNA12, FOSL2, MYRIP, HIVEP2, FOXO3, NCOR2, MSN, JMJD1C, SNRK, DHRS3, ELL2, ZFP36, TRA2B, ANKRD55, DDB2, NR4A1, MYO10, PHC2, NR3C2, SFMBT2, PLAUR, CLIC4, DUSP1, YME1L1, KCNE3, FGF12, PTCHD4, ERG, ATP1B3, CMTM8, RELB, FLT1, TOB2, CTNNB1, SLC8A1, MT-ND3, KIAA1217, IPPK, KANK3, NID1, TM4SF18, ZFAND3, CD4, PRKCE, KDM7A, FGFR1, RAP1B, PPP4R4, GNAI3

Column: mmc7.xlsx-senFibro_DEG_in_mCRC_Normal_liv-gene
Genes (1401): LRRC32, PHYHIPL, PGAP1, GPCPD1, COL5A2, ZFHX3, ROBO1, EPN2, DEPP1, LZTS1, RANBP3L, HTR7, RIN2, ABCA8, TGFBR1, NPM1, TJP2, SMOC2, ZNF469, TUBB6, GALNT15, ELMO1, ANXA2, PFKP, SLC6A6, MAP2, ABCA1, TYMP, USP53, C14orf180, DPY19L3, ENTPD1, MTSS1, COL27A1, FGF14, GNA14, TNRC6C, MRTFA, AKAP13, DLG2, PSME4, KPNB1, GNL3, MT2A, WNT9A, ZFPM2, IKZF2, SEPTIN11, GDF2, EIF3E, KIRREL3, KCNK1, AASS, OSBPL1A, ESRRG, KLF2, MYH10, EIF4E, HNRNPLL, CAMK2D, PAPPA, RPS4Y1, BEGAIN, ANAPC1, PLA2G5, AGAP1, NR4A2, KAZN, HMBOX1, MGAT4C, ODF2L, TPST1, PLK3, KIRREL1, FHOD3, RSPO3, FNDC3B, ABCC9, BCAR3, PPTC7, NOX4, DOK6, R3HDM2, P3H2, CARMIL1, ZIM2, SEMA5A, PPP1R12B, BMPR1B, TCIM, RBFOX1, THBS2, MID1, NBEAL1, CCL2, NID1, DOCK8, ZHX2, TCERG1, NRP1, SH3BP5, FBLN5, PLCB4, BZW2, NCOR2, PTH1R, PARD3B, MICAL2, PER2, PARD3, TANC1, CEP170, EGLN3, LOXL2, GABBR1, DNAJA1, CNKSR3, C11orf96, N4BP2L2, MAOB, BICD1, USP13, GTPBP4, DAAM2, ADGRF5, DDX17, SIPA1L3, ACTN1, PLXNA2, PAMR1, COLEC11, ACTN4, SLC25A33, CCDC80, SORBS1, PNPT1, C16orf95, CDKN1A, UGP2, NPAS2, BICC1, TNXB, NUP153, DLGAP2, MKLN1, RAD54L2, RANBP17, ADCY1, ELL2, YWHAZ, RBMS1, PARN, ARID5B, R3HDM1, CA13, FILIP1, RXFP1, WWP1, BCL3, ASAP2, NGF, DAB2IP, COL16A1, ADGRE5, UACA, PDE7B, ZNF644, PPARD, SYTL2, MTUS1, FAM114A1, LEF1, ITGB1, PTPN1, SEMA3D, CC2D2B, ADAMTS3, DST, HMCN1, ADGRB3, CHST15, CEP83, TMEM87B, HAND2, TIAM1, LIFR, HIF1A, RBPMS, REL, HGF, IRAG1, COL11A1, IKZF1, BCAS3, GAS1, GFPT2, RIPOR3, FBXO32, PRDM6, RARB, EXT1, EHD1, NFATC1, KALRN, RRAS2, RBP1, LAMC3, ABLIM1, ARHGAP20, CCNH, INPP4B, ANK2, FLRT2, LOXL1, LTBP2, RERG, SYNE2, SPTBN4, MAP3K5, ITPR1, PLPP1, ARHGAP18, CHSY1, DYNC2I1, PHACTR3, LONRF3, ARHGEF26, SLC12A8, VCAM1, SPON1, GMDS, TNRC6A, ELOVL6, MAPK1IP1L, CTXND1, NAV2, YWHAG, CAPZA2, FHIT, GADD45B, EPHA3, GADD45A, SLC9B2, ANGPTL6, SYT1, TRA2B, ARMC9, EBF1, PTX3, NALF1, MSI2, NEK6, AKAP8, LARGE1, AMD1, GREM1, RCOR3, RUNX1T1, SLC7A2, SPIN1, ACTA2, ATP2B1, SGCZ, MOXD1, UST, ADAMTS2, UNC5C, WSB1, SLIT3, RPS6KA3, ADAMTS13, YBX3, RNF217, ZFAND5, STX8, SAMHD1, DNAJC25, TRIB1, PROCR, EFNA5, NAMPT, MYO1D, FRMD4A, HSPB8, WDPCP, CALD1, EMP1, LIN7A, GLUL, MAP3K2, ITPKC, MAP4K4, C3, UBE2F, SVEP1, C1orf21, ZEB1, CPEB3, GUCY1A1, ENC1, IL6, HSPA9, DENND2C, NID2, RDH10, MDGA2, NTF3, EPB41L2, GFOD1, ARHGAP24, FRMD3, ATP1B1, PHC3, PSMD11, TENT5A, CNOT4, COL4A2, ADD1, KIF26B, XPO5, CDC14B, MCL1, CLSTN3, ABTB2, DDX21, EGR1, NFATC2, ABL2, CRACD, SLC25A51, TKT, ACSL3, ADAMTS16, PNRC1, CDH23, CADM2, IFITM10, AUTS2, BAZ2B, ZNF529, ADRA2B, IRS1, SYNCRIP, ANTXR1, ATXN1, PRIMPOL, EIF1AX, CSRP1, FAM180A, CPED1, RELN, UGCG, PHACTR4, BIRC3, PDGFRB, DGKE, NOCT, LRRC7, GJA1, DSE, TCF4, FAM110B, ZNFX1, IRF1, CAPN15, ABI3BP, HRH1, NFKBIZ, SAMD3, IGF2BP2, TMTC2, HMOX2, C6orf132, ALPK1, KDM7A, LUC7L2, GATA6, GASK1A, TTC3, FLNC, CD200, ALDH1A3, RFTN1, PCDH7, NFIB, IGFBP5, FRMD5, CALCRL, AK4, ARHGAP6, UGDH, SPTBN1, SFMBT2, PCGF5, TIPARP, FLNA, TAGLN, GART, GLI2, PLXDC1, ESRRA, BMP5, SLCO3A1, ADAMTS4, NRXN3, PRKCA, NFIA, TOX2, DMD, SH3BGRL, NEXN, GALNT13, GALK2, FNIP2, SERPINE2, ZNRF3, OSBPL8, SLC41A2, ALCAM, LRRFIP1, FAT4, RNF152, ADRA1B, PHF21A, SCML1, NFE2L2, CAPZB, KIAA1755, ARHGAP42, ICAM1, PRICKLE1, FZD6, TMEM165, COL25A1, RCAN2, C1QTNF1, DES, SOX5, ROR2, PDE4D, COL1A2, NPAS3, STRA6, PPA1, B4GALT1, PLSCR4, RSRC1, CHD9, SORBS2, ACTB, ATP1B3, ITGA5, FBXL17, ST6GAL2, ANKRD10, CCT3, MAST4, ADAMTS17, HMGA1, IL6ST, NWD2, ASXL3, ITGA2, MORF4L2, TRANK1, LHFPL2, ENO1, LRFN5, RNF150, ETS1, GPC6, ZNF704, PDE1C, CLCF1, SYNE1, PXDN, HS3ST3B1, COL5A1, SPON2, REV3L, UCHL3, ADGRE2, PTEN, NBPF3, CHSY3, CBLB, MTHFD1L, REV1, LRRC2, KCTD3, SKIL, TNS1, ADK, PTPRE, RORB, CNN3, VKORC1L1, CCNL1, EDIL3, C3orf52, SERPINE1, DCLK2, ARHGAP15, ITGBL1, MYRIP, RERE, NUP188, PDE1A, PROS1, ZNF532, FAM78B, CHRM2, FNDC1, VCAN, LPAR1, CNNM2, NOLC1, KCNS3, PFDN2, NT5E, PLCL1, HHIP, AXL, KANK1, GRIA3, TMEM132D, MRC2, ACSS3, LRRC4C, LDLR, ADGRL2, PTGDS, MYO6, PLEKHA6, RND3, ITGB5, SLC22A3, KCNIP2, COL1A1, LXN, ZNF608, THSD7B, LYPLA1, ANO1, PLCB1, HECW2, ZMAT3, MECP2, HEG1, CYBRD1, SPAG9, SGK1, FAM20A, KLF4, EGFR, PHLPP1, SNX29, AEBP1, CDHR3, TEX10, NR4A1, TENM4, BAZ1A, DDX60, SULF1, RPLP0, EIF4A1, PRELID2, OAF, ZNF331, MAPKAPK2, CFAP251, NDRG1, CLMP, ABCA6, FIGN, CLTB, TNFRSF11B, CCDC88C, ARPC2, SIK3, SLC6A1, KCND3, LYRM4, TBC1D5, GUCY1B1, VIPR1, GALNT18, GUCY1A2, SLC39A14, RARRES1, RBM20, CNTN4, TFPI2, IGFBP7, AMPH, HPS3, PDLIM7, PPP2CA, RNF213, KANSL1, ETV6, ITGA9, NPNT, DIAPH1, CLSTN2, SMS, NR1H4, ARHGAP22, DCN, ARSJ, EDA, DCLK1, LSAMP, RPF2, LPP, ADCY5, SAT1, ANXA5, GRM7, RGCC, BMPR2, PPFIBP2, MMP19, GPRC5A, MBD5, LUZP1, NALCN, KLF9, CLUH, TNFRSF8, RGS7BP, DOCK6, GLIS3, XKR6, LRIG1, CECR2, EIF2S1, ZMYND8, HSPG2, PTGS2, MYOF, FAT3, SNX10, IL33R, ACSL4, ADAMTSL2, ATG10, PSD3, TMEM135, MICU3, THSD4, EIF3J, LAMA4, CNTN5, HIVEP2, FAS, ST6GALNAC3, VDR, CTNNAL1, PICALM, HS3ST5, NRIP1, MOB3B, TBX2, PEG3, LRAT, HIP1, TSC22D2, PCDH9, GFRA1, NHSL3, SPSB1, FAM168A, VDAC1, GLUD1, RABEP1, NAV1, SLC37A3, PPP1CB, MAT2A, SEMA4B, ACLY, PTPRG, SULF2, ASAP1, EIF3A, PDK4, POSTN, HIPK2, SNU13, ATP2B4, KCNMA1, UAP1, SLCO5A1, CXCL12, SH3PXD2A, LRMDA, SLC38A5, COLEC10, MAML3, ITGA1, LAMA2, NTRK2, ZFP36, RBMS2, IPO5, CAMK1D, AGTR1, SSH1, TFRC, NEBL, RALGPS2, HSPH1, PCSK7, NLGN4Y, OTUD4, ZEB2, ZFP36L1, EPS8, MARCHF3, CSMD2, WLS, UCK2, CAV1, TEAD4, PCCA, RABGEF1, DOT1L, GAPDH, SYN3, RHOBTB1, PLCXD3, TIMP3, MFSD6, SLC7A1, PRLR, FMNL3, BBS9, MEOX2, BACH2, GSE1, EVL, SDK1, MYH11, ARHGAP10, FOSB, GEM, ZNF423, CPNE8, ROR1, AKAP9, RUNX2, COL6A6, NTN4, LDHA, GPM6A, ADAMTSL1, ID4, MUSK, ADAMTS12, ANGPTL4, WDR43, CEP112, CAMK4, ABCA10, ARHGAP29, SUPT16H, SLC25A48, ZNF655, PLEKHH2, PBX1, AFF1, PTMA, EPSTI1, NR2F2, CTPS1, ZNF292, FAT1, MYH9, VPS13C, BHLHE40, AKAP6, MEDAG, GPR143, PMP22, SLC16A2, OBSCN, FAM13C, ADAMTS9, NLGN4X, SETBP1, IGF1, IGFBP4, ZBTB16, GNG12, CSGALNACT1, TGFBR3, ARAP2, XPO6, RFX2, EIF3B, C5AR1, KCND2, PLEKHA2, DOCK10, CACNA1C, DACH1, NCOA1, DDAH1, CMC1, RAB31, CDK17, MRPS6, COL4A3, EHBP1, MEIS2, RBMS3, DCAF6, EDNRB, PDPN, SH3GL2, PTPN13, OSBPL9, CENPT, RHOJ, SLC5A3, PREX2, TRERF1, PDLIM5, LAMB1, ELAPOR2, PHLDB2, FKBP1A, RPLP2, ADGRL3, RTN4, RAI14, CD59, NLGN1, PER1, ZNF248, HAS2, FOSL1, LAMA3, NNMT, IDH3A, MAN2A1, SLC2A9, PEAK1, UBE2G1, PIK3R1, KIF21A, EML4, AEBP2, PTGER3, ELL, CA12, ZNF141, IQSEC1, PTDSS1, DENND5A, DENND2B, MYO10, NEK10, ITGAV, SLC38A2, PITPNC1, GRIN2A, SLC25A17, SPARCL1, TBC1D2B, CRISPLD2, ASIC2, PPRC1, ADAMTS1, SLC44A1, NOTCH3, TBC1D2, VPS41, COL6A1, COL6A2, KLF6, PRSS23, SHROOM3, FLNB, FOXO1, PTGIS, ANK3, ADH1B, RGS16, NREP, PRRX1, SYTL5, CACNA1H, ANO3, CSRNP3, SORCS3, FBXL20, PLAUR, NCAM2, TRAF3, MGP, CLTCL1, SLC4A7, SMTN, IQCJ-SCHIP1, ELOVL5, NEGR1, PLXDC2, INHBA, CFAP69, MAN1A1, MYL9, TMEM273, DUSP1, PLPP3, SEMA6A, NAALADL2, ITGB8, IL1R1, SLIT2, PKIA, TLCD4, ERRFI1, MYO1E, STEAP4, TP63, TBC1D1, TCF7L1, DOCK1, TBCK, BTG2, STIM1, HIVEP3, ARL4C, MAMDC2, F3, SQSTM1, RPRD1B, NT5DC1, LMCD1, ADAMTS15, FGF13, FERMT2, MAML2, CDH6, SEC31A, CTIF, COL8A1, COL4A1, FEM1C, RGS5, ZNF385B, APBB2, NIBAN1, FST, CPXM1, UBR2, ARRB1, PIK3C2B, MBNL2, EPHB2, PLEKHG1, EML1, CRIM1, ETV1, SESN3, CLIC4, VEGFA, TXNRD1, CAPN2, RPS6KA6, NCOA2, MATN2, BLTP3B, RWDD3, FCHSD2, LIPG, WDR86, CFH, CDH13, GPC1, KCNIP1, JUNB, FAM193A, KIAA1217, PDGFD, BBX, GNG2, HNRNPU, WWTR1, COL18A1, RNF138, PDGFRA, SDCCAG8, BNC2, GPX3, NAA25, NFASC, FKBP5, DPYSL3, RASAL2, GBE1, CACFD1, NFKB1, LUM, WEE1, SAMD4A, TIPE3, XAF1, RNF122, CYP1B1, STOX2, ZNF93, DTNA, MFHAS1, MMP11, S100A10, AFF4, LMO7, GATA4, PLXNA4, FOXO3, UBE2D3, NRP2, MCTP2, USP12, DNM3, RELB, SNCAIP, DTX1, AGO4, COL6A3, DHX33, MAGI3, CACNB4, GPR158, OXR1, ADAM22, TNIK, COL21A1, CLASP1, EGFLAM, CCL19, VWDE, LONRF1, COBL, NHSL2, VCL, GCH1, COMP, ADD2, SERPINF1, MYO9B, ZNF83, CCBE1, RPL10, ZNF160, SLC2A3, FAP, ARHGEF10L, IPO7, HOMER1, SYNPO2, STEAP2, ABCE1, LMNA, FOS, SPATS2L, SPATA13, ATP13A3, MAMLD1, MLF1, PDZD2, AIF1L, LHX2, MSR1, FGFR2, USP46, SYDE2, DAPK3, CTHRC1, CCN1, PALLD, RCSD1, ZNF362, LIF, SH3D19, TRMT11, FGF7, ANO6, ZSWIM6, MASP1, AFAP1L2, SERBP1, FN1, COL5A3, EXOC2, DEPTOR, RPS5, DLC1, TIMP1, APP, ESYT2, PDE3A, BMAL2, SEMA4A, PTPRJ, NFIL3, NUAK1, TNRC6B, C5orf46, RNF19A, TRIO, IGFBP3, PPFIA2, GAREM1, SVIL, PAPLN, MSANTD3, EPAS1, CORO1C, IL36R, SPRED1, CDH11, THBS1, PHEX, SYT12, TUBE1, PALM2AKAP2, DPT, ANKH, TPM1, ZNF106, ATP10A, CYP7B1, CABLES1, BOC, HIPK3, ARHGAP44, KANK2, HYCC1, HEATR1, ANKS1B, PPFIBP1, NTM, NUP58, PTCH1, ZBTB46, COLEC12, CREB5, ARHGAP28, CRY1, ECM1, STOM, GPC3, CCN2, ADGRL4, ANKLE2, FOSL2, CHST11, CD44, DENND4A, SGCE, CCPG1, KCNT2, MAFF, ZBTB20, WASF3, KLHL29, NCAM1, LDB2, PABPC1, TNFRSF12A, CXCL14, ADAMTSL3, SIK2, DENND1A, ABCB11, SEMA3C, TRPS1, BMPER, PDE8B, C8orf34, CTNNB1, PRKAR2B, C7, TNPO1, TPM4, PRAM1, SLC24A3, ANKS1A, SOCS3, ANO4, SLC25A12, NABP1, ARHGAP1, TTC39B, NOP58, ATRNL1, HDAC9, VIM, SPHK1, KLF12, ARHGAP26, RYR2, SLC1A2, GBP4, AFAP1, MYADM, PLA2G4A, LONRF2, AKAP12, ADGRA2, MAPK6, ST6GALNAC5, DENND2A, SHANK2, SEMA6D, NAA15, CLMN, CMSS1, MAP2K3, COL15A1, STXBP6, CUX1, AP2B1, AGPAT3, ALLC, CASP4, CNN1, GAS7, ZMYM6, SPOCK1, JAG1, TAF4B, LITAF, RPL41, CNKSR2, ADAM12, PRAG1, RXRA, DBH, DOK5, BMERB1, ADAM9, YWHAQ, TMEM132C, RNF180, ALPK2, RBFOX2, GSPT1, CH25H, SPATS2, EFEMP1, SRGAP1, PDLIM3, PIM1, TNC, UNC5B, ATF3, NAV3, PAG1, LOX, CAMK2A, NFKBIA, FRMPD4, BMP2, NRG1, ADAM19, ABCC1, PLD1, TUSC3, PDE8A, COL4A4, GRK5, PRKAR2A, AHCYL1, CDH19, VMP1, SNX8, UBC, ITGA11, PDGFC, VGLL3, WDFY1, DHRS3, ARHGEF3, PIGN, TP53BP2, CRIP2, NAP1L1, NHS, RUNX1, CDH4, IL7, MEGF6, STAC, CTDSPL, SERTAD2, CCDC102B, MTA3, GALNT17, HEYL, SLC8A1, STAT3, CTNNA3, NFIC, PID1, FBXL7, TRAF3IP2, PITPNB, NUFIP2, OSMR, SOD2, PRR16, TENM3, RRP12, PDE4B, RASSF8, SCN7A, NCK2, FGD4, USP10, JUND, FGFR1, GPR176, MACF1, PGAM1, COL3A1, SLC16A1, SGIP1, NTN1, PTPRM, RAMP1, KCNQ5, ARHGAP32, EDNRA, ERCC1, ROBO2, PRUNE2, TMTC1, PPP1R13L, CCDC3, CCND3, ZNF618, CDH2, FBLN1, GALNT2, THRB, FGF10, IMMP2L, PIEZO2, SYT10, LRP1, BMP10, PDS5B, NR4A3, CELF2, LRBA, SDC4, NEURL1B, SLC19A2, ANKRD28, FARP1, DAPK1, LDLRAD4, PITPNM2, TSPAN5, FLVCR2, PHF20, IL34, SUGCT, ATP10D, AGO2, TNFAIP3, DGKI, WT1, KDM6B, LAMC1, PLEKHA5, CNBD1, NCLN, FER, LTBP1, CCDC7, KREMEN1, TACC1, WFDC1, ANXA1, TNS3, MAP1B, NEDD9, MMP28, NCS1, ECE1, XRN2, TLE4, RNF149, ERG
